Source: Rummagene, which extracts columns of genes from supplementary tables. Genes are given as human symbols even where the study used another organism, and not in the table's order.

Genes (95): UAP1L1 TSC1 SURF2 GTF3C5 SEC16A GBGT1 NSMF NPDC1 AK8 LCN9 TRAF2 CCDC183 EDF1 ZMYND19 SSNA1 ENTR1 SARDH PNPLA7 CARD9 DBH ARRDC1 NOTCH1 CIMIP2A CACNA1B SOHLH1 MYMK ENTPD2 TMEM210 NACC2 PMPCA EGFL7 LCN12 PHPT1 GFI1B SURF4 LCN1 INPP5E MRPS2 OLFM1 KCNT1 SNAPC4 RPL7A MRPL41 GPSM1 ANAPC2 GLT6D1 VAV2 RALGDS CACFD1 SURF6 C8G UBAC1 AGPAT2 EHMT1 BRD3 SAPCD2 WDR5 CEL ENTPD8 CLIC3 RXRA NDOR1 DIPK1B SURF1 SLC34A3 TMEM141 LRRC26 REXO4 TPRN QSOX2 LCN10 NOXA1 CAMSAP1 TUBB4B NELFB FBXW5 MAMDC4 EXD3 DNLZ ADAMTSL2 TMEM203 ABCA2 LCN15 ADAMTS13 SLC2A6 DPH7 RNF208 RABL6 LCN8 PTGDS FAM163B LHX3 MED22 PPP1R26 RNF224
Column: 41598_2017_9765_MOESM2_ESM.xls-Sheet1-Unnamed_48
Caption: containing all the data used to prepare this figure is found in Supplementary Table **2**  Supplementary Table 2

Genes (122): GNG10 DBH MAMDC4 PHPT1 GRIN1 NSMF PTGDS TAX1BP3 AGPAT2 PMPCA DNLZ RABL6 UBAC1 MYMK ABCA2 EXD3 LCN8 QSOX2 PNPLA7 PPP1R26 EDF1 CIMIP2A BRD3 OR3A2 SNAPC4 ARRDC1 NOXA1 METTL16 PAFAH1B1 LCN9 VAV2 TMEM203 SURF1 LCN1 DIPK1B C8G TOR4A WDR5 TMEM210 SEC16A NPDC1 FUT7 EHMT1 SAPCD2 INPP5E MNT SSNA1 KCNT1 CAMKK1 ENTPD8 GFI1B COL5A1 OLFM1 FBXW5 CAMSAP1 GLT6D1 LCN6 ANAPC2 GBGT1 P2RX1 CLIC3 TMEM141 SURF2 NRARP MRPL41 RALGDS ZMYND19 GPSM1 NACC2 SARDH RXRA RNF208 TSC1 SURF4 ADAMTSL2 TRPV3 EGFL7 RAP1GAP2 DPP7 NOTCH1 MAN1B1 NDOR1 TRAF2 HASPIN SHPK MED22 CACNA1B SLC34A3 ADAMTS13 EMC6 DPH7 RPL7A LCN12 CTNS CCDC183 LCN15 SLC2A6 MRPS2 OR1E1 SURF6 ENTPD2 LHX3 ITGAE RNF224 ATP2A3 ENTR1 LRRC26 NELFB OR1E2 AK8 CEL SOHLH1 CACFD1 ASPA P2RX5 ABO REXO4 CARD9 FAM163B GTF3C5 LCN10 TRPV1
Column: 41598_2017_9765_MOESM2_ESM.xls-Sheet1-Unnamed_49
Caption: containing all the data used to prepare this figure is found in Supplementary Table **2**  Supplementary Table 2

Genes (90): CCDC183 SEC16A ANAPC2 OLFM1 COL5A1 SURF4 INPP5E VAV2 RNF208 SURF2 NSMF EGFL7 CARD9 RALGDS NOTCH1 ENTPD8 LCN6 GBGT1 SURF1 MAMDC4 GTF3C5 PMPCA FAM163B KCNT1 NDOR1 PTGDS MRPS2 UAP1L1 EXD3 QSOX2 PPP1R26 SLC2A6 TOR4A FUT7 SNAPC4 GFI1B SOHLH1 MYMK ADAMTS13 LCN10 TSC1 DNLZ REXO4 CAMSAP1 FCN1 ENTPD2 TMEM210 CACFD1 NELFB AGPAT2 C8G LCN15 DIPK1B WDR5 RPL7A LHX3 ARRDC1 NOXA1 TRAF2 CLIC3 TMEM203 FBXW5 SARDH UBAC1 SLC34A3 MED22 RABL6 LRRC26 SAPCD2 ENTR1 DBH TPRN EHMT1 BRD3 GPSM1 TUBB4B GRIN1 PNPLA7 TMEM141 NACC2 EDF1 CACNA1B CEL ZMYND19 DPH7 ABCA2 AK8 ADAMTSL2 CIMIP2A RXRA
Column: 41598_2017_9765_MOESM2_ESM.xls-Sheet1-Unnamed_50
Caption: containing all the data used to prepare this figure is found in Supplementary Table **2**  Supplementary Table 2

Genes (97): NPDC1 GLT6D1 PMPCA TPRN C8G PPP1R26 EGFL7 KCNT1 LCN12 MAN1B1 CCDC183 FAM163B LCN10 NDOR1 GRIN1 GBGT1 CYSRT1 AGPAT2 ENTPD8 MRPL41 NACC2 TRAF2 SURF2 PAEP ENTPD2 EXD3 ADAMTS13 ABCA2 CACNA1B BRD3 SURF1 FUT7 UAP1L1 OLFM1 SLC34A3 DBH ARRDC1 TSC1 MYMK RNF208 ABO TMEM141 TMEM210 LCN9 CACFD1 SOHLH1 EHMT1 INPP5E RXRA NSMF WDR5 QSOX2 FBXW5 ADAMTSL2 MAMDC4 LHX3 PTGDS DIPK1B MED22 STKLD1 LCN6 SSNA1 COL5A1 EDF1 VAV2 NELFB RALGDS PNPLA7 CAMSAP1 DPH7 TMEM203 DPP7 CLIC3 LCN8 NOXA1 CEL GPSM1 SURF6 CARD9 REXO4 SEC16A RPL7A CIMIP2A SNAPC4 GFI1B SLC2A6 ENTR1 AK8 UBAC1 PHPT1 SAPCD2 ZMYND19 NOTCH1 SARDH GTF3C5 ANAPC2 SURF4
Column: 41598_2017_9765_MOESM2_ESM.xls-Sheet1-Unnamed_51
Caption: containing all the data used to prepare this figure is found in Supplementary Table **2**  Supplementary Table 2

Genes (98): TSC1 MAMDC4 RNF208 DPH7 SOHLH1 DIPK1B QSOX2 ENTPD2 FBXW5 SSNA1 PNPLA7 SURF1 CCDC183 ADAMTS13 TMEM141 CEL PMPCA NACC2 RXRA NPDC1 ENTPD8 ZMYND19 LCN15 GBGT1 UBAC1 SARDH LCN9 LCN12 CLIC3 AK8 ARRDC1 REXO4 SURF2 EXD3 NDOR1 EDF1 WDR5 AGPAT2 C8G SEC16A LRRC26 CACFD1 NOTCH1 SURF6 FCN1 MYMK MRPL41 NRARP LHX3 DNLZ ABCA2 TOR4A NELFB PTGDS KCNT1 RPL7A GPSM1 PPP1R26 NSMF SLC34A3 CARD9 SAPCD2 GTF3C5 ENTR1 SLC2A6 NOXA1 RNF224 MED22 RABL6 LCN8 GLT6D1 INPP5E GFI1B RALGDS GRIN1 ANAPC2 MAN1B1 SURF4 TUBB4B MRPS2 VAV2 TRAF2 TPRN COL5A1 SNAPC4 LCNL1 FAM163B EGFL7 DBH UAP1L1 CIMIP2A CAMSAP1 PHPT1 BRD3 TMEM203 OLFM1 ADAMTSL2 EHMT1
Column: 41598_2017_9765_MOESM2_ESM.xls-Sheet1-Unnamed_52
Caption: containing all the data used to prepare this figure is found in Supplementary Table **2**  Supplementary Table 2

Genes (96): GRIN1 RXRA NSMF PMPCA CLIC3 NOTCH1 EXD3 TSC1 INPP5E NELFB ABO REXO4 RNF208 DPH7 GBGT1 CEL QSOX2 BRD3 PPP1R26 GFI1B MAMDC4 SAPCD2 NOXA1 LCN8 EDF1 ZMYND19 GLT6D1 CACNA1B SURF2 DIPK1B MYMK PTGDS ENTPD2 SSNA1 SOHLH1 FBXW5 TUBB4B CAMSAP1 KCNT1 SEC16A LCN9 FUT7 AGPAT2 C8G MED22 GPSM1 CARD9 EHMT1 ABCA2 FAM163B LCN6 OLFM1 ENTR1 DBH AK8 SURF1 ANAPC2 GTF3C5 LHX3 LRRC26 EGFL7 ARRDC1 TMEM203 PNPLA7 WDR5 SLC34A3 ENTPD8 UBAC1 SURF6 TMEM141 SNAPC4 COL5A1 MAN1B1 TOR4A RALGDS UAP1L1 SURF4 LCN10 RNF224 CIMIP2A TPRN ADAMTS13 ADAMTSL2 NACC2 LCN15 MAN1A2 NDOR1 VAV2 RPL7A DPP7 TMEM210 FCN1 CCDC183 RABL6 SARDH TRAF2
Column: 41598_2017_9765_MOESM2_ESM.xls-Sheet1-Unnamed_54
Caption: containing all the data used to prepare this figure is found in Supplementary Table **2**  Supplementary Table 2

Genes (94): ABO ABCA2 TUBB4B RABL6 DBH PPP1R26 CEL FBXW5 LCN15 ENTPD2 GBGT1 EGFL7 SURF2 GTF3C5 MED22 MRPL41 GLT6D1 ZMYND19 TOR4A GRIN1 SSNA1 PMPCA LCN9 UBAC1 TSC1 CARD9 KCNT1 SLC34A3 ARRDC1 EXD3 RNF224 AK8 ANAPC2 PTGDS PNPLA7 CACNA1B SURF4 C8G DPP7 NACC2 MRPS2 LHX3 SURF6 NOXA1 FUT7 CAMSAP1 MAN1B1 WDR5 SEC16A LCN6 TMEM203 EHMT1 DIPK1B NSMF MYMK CIMIP2A CLIC3 SOHLH1 EDF1 ENTPD8 SNAPC4 OLFM1 NELFB SARDH RPL7A CACFD1 RNF208 CCDC183 GFI1B GPSM1 ADAMTS13 LRRC26 SURF1 PHPT1 NPDC1 NDOR1 TMEM141 TPRN RALGDS MAMDC4 INPP5E NOTCH1 FAM163B RXRA REXO4 ADAMTSL2 SLC2A6 AGPAT2 TMEM210 TRAF2 DPH7 LCN8 COL5A1 ENTR1
Column: 41598_2017_9765_MOESM2_ESM.xls-Sheet1-Unnamed_55
Caption: containing all the data used to prepare this figure is found in Supplementary Table **2**  Supplementary Table 2

Genes (75): ZMYND19 LCN8 UAP1L1 MAMDC4 EHMT1 ENTPD8 SOHLH1 LCN12 TRAF2 MED22 INPP5E GPSM1 EDF1 SNAPC4 COL5A1 NDOR1 GFI1B SARDH DNLZ KCNT1 RABL6 SURF2 RPL7A SURF6 MAN1B1 DPH7 CIMIP2A GTF3C5 CEL ENTPD2 LHX3 ENTR1 ADAMTS13 DIPK1B MRPS2 UBAC1 NOTCH1 BRD3 CAMSAP1 REXO4 VAV2 TMEM203 SSNA1 CCDC183 ANAPC2 SLC2A6 FCN2 RALGDS ARRDC1 SURF4 SURF1 RXRA ADAMTSL2 WDR5 TPRN LCN15 NELFB PNPLA7 C8G GRIN1 NACC2 NSMF TMEM210 MYMK DBH TSC1 OLFM1 PTGDS CACFD1 PMPCA AK8 SEC16A FBXW5 TMEM141 CACNA1B
Column: 41598_2017_9765_MOESM2_ESM.xls-Sheet1-Unnamed_57
Caption: containing all the data used to prepare this figure is found in Supplementary Table **2**  Supplementary Table 2

Genes (79): TRAF2 MYMK TSC1 TMEM203 MAN1B1 FCN2 ABO CEL EXD3 LCN15 CLIC3 SURF1 EDF1 GTF3C5 ENTPD8 SLC2A6 PNPLA7 PMPCA EHMT1 CCDC183 LCN12 NSMF LHX3 BRD3 SSNA1 ADAMTSL2 SLC34A3 RPL7A ABCA2 DBH NDOR1 RXRA DIPK1B TPRN ENTPD2 AGPAT2 SNAPC4 LCN8 MRPS2 RABL6 NOXA1 C8G REXO4 ENTR1 OLFM1 UAP1L1 MED22 TMEM141 FUT7 PHPT1 AK8 ARRDC1 DNLZ ANAPC2 DPH7 SARDH NOTCH1 CACFD1 NELFB QSOX2 GRIN1 GFI1B SURF6 WDR5 DPP7 VAV2 RALGDS SURF2 FBXW5 INPP5E GPSM1 SURF4 UBAC1 SEC16A CIMIP2A ADAMTS13 CAMSAP1 EGFL7 CACNA1B
Column: 41598_2017_9765_MOESM2_ESM.xls-Sheet1-Unnamed_58
Caption: containing all the data used to prepare this figure is found in Supplementary Table **2**  Supplementary Table 2

Genes (103): KCNT1 ADAMTSL2 VAV2 OLFM1 EGFL7 TRAF2 TMEM203 NPDC1 AK8 MYMK ANAPC2 CAMSAP1 COL5A1 DIPK1B CACFD1 SLC2A6 RPL7A CIMIP2A ENTPD2 RNF224 NDOR1 CARD9 QSOX2 MED22 ADAMTS13 SURF6 SNAPC4 EDF1 UBAC1 FCN2 PPP1R26 MAMDC4 SURF1 AGPAT2 RNF208 MRPL41 MRPS2 UAP1L1 NACC2 CEL WDR5 TPRN EHMT1 CLIC3 DPP7 NELFB SURF4 DNLZ SLC34A3 CHIT1 FBXW5 SOHLH1 ZMYND19 EXD3 SARDH PNPLA7 SEC16A FAM163B LCN6 TSC1 NOXA1 TUBB4B DPH7 NSMF CACNA1B INPP5E ENTPD8 SAPCD2 RABL6 GRIN1 TMEM141 MAN1B1 PMPCA ENTR1 PHPT1 LCN10 DBH LRRC26 BRD3 GBGT1 RXRA PTGDS LCN8 LHX3 PAEP NOTCH1 LCN9 GTF3C5 SSNA1 GLT6D1 TOR4A FUT7 C8G TMEM210 SURF2 REXO4 ABO CCDC183 ARRDC1 RALGDS FCN1 GPSM1 LCN15
Column: 41598_2017_9765_MOESM2_ESM.xls-Sheet1-Unnamed_59
Caption: containing all the data used to prepare this figure is found in Supplementary Table **2**  Supplementary Table 2

Genes (98): BRD3 NDOR1 REXO4 SURF4 SAPCD2 OLFM1 UAP1L1 MED22 FUT7 SNAPC4 SLC2A6 NRARP GFI1B LCN10 TSC1 LHX3 CACFD1 RALGDS EDF1 MRPL41 ENTPD8 ENTR1 DBH QSOX2 CARD9 NELFB ADAMTS13 MAN1B1 ABCA2 KCNT1 DNLZ TMEM203 TMEM141 NOTCH1 LCNL1 TOR4A PTGDS CAMSAP1 TRAF2 TPRN SOHLH1 NPDC1 FBXW5 RXRA INPP5E RNF208 DPP7 LCN12 CEL SURF1 CCDC183 RPL7A ANAPC2 ADAMTSL2 PNPLA7 SARDH GRIN1 PPP1R26 MRPS2 NACC2 AK8 MAMDC4 FAM163B NSMF EGFL7 GTF3C5 CLIC3 ARRDC1 UBAC1 C8G VAV2 SSNA1 GLT6D1 TMEM210 ENTPD2 SURF2 ZMYND19 NOXA1 AGPAT2 RABL6 COL5A1 SEC16A WDR5 LCN15 CIMIP2A RNF224 SURF6 MYMK DPH7 GBGT1 PMPCA SLC34A3 GPSM1 CACNA1B TUBB4B PHPT1 EHMT1 LCN6
Column: 41598_2017_9765_MOESM2_ESM.xls-Sheet1-Unnamed_60
Caption: containing all the data used to prepare this figure is found in Supplementary Table **2**  Supplementary Table 2

Genes (94): LCN15 CARD9 INPP5E DPH7 SLC2A6 SEC16A ARRDC1 GFI1B PHPT1 TPRN OLFM1 PNPLA7 ANAPC2 SARDH ENTR1 TUBB4B ENTPD2 RNF208 REXO4 SOHLH1 TMEM203 CACNA1B MRPS2 TMEM141 NOXA1 GBGT1 CAMSAP1 DNLZ SURF6 AGPAT2 RABL6 NSMF SURF1 PPP1R26 MYMK RALGDS TOR4A GLT6D1 RPL7A C8G LRRC26 MED22 NPDC1 COL5A1 CYSRT1 UBAC1 DBH QSOX2 MAMDC4 GRIN1 ENTPD8 SNAPC4 AK8 LCNL1 CIMIP2A TMEM210 GPSM1 DIPK1B RXRA GTF3C5 NOTCH1 MAN1B1 LHX3 SLC34A3 DPP7 TSC1 TRAF2 KCNT1 LCN12 UAP1L1 CACFD1 BRD3 LCN8 WDR5 EGFL7 SURF2 EDF1 FAM163B NDOR1 ZMYND19 NELFB CEL ADAMTSL2 EHMT1 SAPCD2 FUT7 SURF4 PTGDS STKLD1 CLIC3 FBXW5 CCDC183 ABCA2 ADAMTS13
Column: 41598_2017_9765_MOESM2_ESM.xls-Sheet1-Unnamed_61
Caption: containing all the data used to prepare this figure is found in Supplementary Table **2**  Supplementary Table 2

Genes (92): SURF4 RNF208 CAMSAP1 ANAPC2 REXO4 CCDC183 SURF6 PNPLA7 C8G SARDH GFI1B FUT7 RXRA ENTPD2 PTGDS EHMT1 ENTPD8 RNF224 NACC2 NRARP SLC34A3 TUBB4B LHX3 MAMDC4 RALGDS MRPL41 UBAC1 CIMIP2A COL5A1 DPH7 UAP1L1 LCNL1 CLIC3 VAV2 ADAMTSL2 NPDC1 AGPAT2 ARRDC1 SNAPC4 ZMYND19 MRPS2 DIPK1B NDOR1 PHPT1 INPP5E CEL EXD3 SURF1 ADAMTS13 SLC2A6 EDF1 GRIN1 TRAF2 KCNT1 SAPCD2 PPP1R26 TSC1 CACFD1 NSMF BRD3 TMEM141 CACNA1B FAM163B WDR5 SURF2 GPSM1 TOR4A PMPCA RABL6 TPRN DNLZ ABCA2 DBH RPL7A DPP7 FBXW5 GLT6D1 EGFL7 NOTCH1 SOHLH1 GTF3C5 CARD9 MYMK NELFB OLFM1 SEC16A AK8 QSOX2 LCN15 TMEM203 TMEM210 ENTR1
Column: 41598_2017_9765_MOESM2_ESM.xls-Sheet1-Unnamed_63
Caption: containing all the data used to prepare this figure is found in Supplementary Table **2**  Supplementary Table 2

Genes (46): PMPCA EDF1 CIMIP2A SNAPC4 ZMYND19 RPL7A GFI1B QSOX2 CAMSAP1 SARDH ADAMTSL2 GBGT1 SURF1 RALGDS RXRA DBH TUBB4B MRPS2 ADAMTS13 RNF208 ENTR1 SURF4 NELFB SURF2 CACFD1 REXO4 GTF3C5 KCNT1 SURF6 DPH7 MAMDC4 CARD9 CEL C8G LHX3 FBXW5 SLC34A3 VAV2 MED22 QSOX1 MYMK TSC1 SLC2A6 TRAF2 TMEM203 NDOR1
Column: 41598_2017_9765_MOESM2_ESM.xls-Sheet1-Unnamed_64
Caption: containing all the data used to prepare this figure is found in Supplementary Table **2**  Supplementary Table 2

Genes (151): AK3 SDF4 PPP1R26 MAMDC4 FAM163B TPRN MXRA8 TSC1 LCN6 QSOX2 REXO4 C1QTNF12 EGFL7 TMC1 CCNL2 NELFB PNPLA7 NACC2 LRRC26 ADAMTS13 MED22 UAP1L1 TNFRSF18 SSNA1 PLEKHN1 ENTPD2 KLHL17 BRD3 ARRDC1 NPDC1 CCDC183 SEC16A KCNT1 DPH7 NOC2L GLIS3 TUT7 KLF9 CIMIP2A ZFAND5 RPL7A INPP5E DVL1 INTS11 EDF1 INSL6 SLC34A3 MYMK FUT7 NSMF ISG15 GAS1 GLT6D1 SURF4 GPSM1 DPP7 CPTP CACNA1B DIPK1B AGRN CD274 ANAPC2 SAPCD2 NDOR1 TTLL10 SOHLH1 RABL6 SURF1 RFX3 DBH ANKRD65 TMEM210 TUBB4B WDR5 COL5A1 SNAPC4 MAMDC2 ZMYND19 VAV2 SPATA6L AURKAIP1 EXD3 DDA1 LCNL1 SLC2A6 CAMSAP1 SARDH MRPL20 RCL1 PUSL1 DAPK1 TMEM278 RXRA EHMT1 RNF208 ABO CLIC3 DNLZ GBGT1 SAMD11 PTGDS RNF224 PHPT1 CDC37L1 AK8 TMEM203 GTF3C5 AGPAT2 OLFM1 ENTPD8 B3GALT6 CARD9 GRIN1 LHX3 UBAC1 RALGDS PLPP6 LCN9 MRPS2 LCN15 SURF2 TNFRSF4 TRAF2 UBE2J2 C8G RNF223 TRPM3 CACFD1 SMC5 GDA LCN12 ABCA2 SURF6 SCNN1D LCN10 TMEM141 JAK2 PAEP NOTCH1 NOXA1 ENTR1 MRPL41 FBXW5 ADAMTSL2 LCN1 PTAR1 GFI1B MAN1B1 SLC1A1 PMPCA ACAP3
Column: 41598_2017_9765_MOESM2_ESM.xls-Sheet1-Unnamed_65
Caption: containing all the data used to prepare this figure is found in Supplementary Table **2**  Supplementary Table 2

Genes (119): CLIC3 NDOR1 RXRA CIMIP2A QSOX2 OLFM1 APBA1 FCN2 JAK2 SURF2 RNF208 MRPL41 ARRDC1 GPSM1 RCL1 DBH PGM5 SEC16A PTGDS SLC34A3 ZNG1A CEL TSC1 ENTPD2 FCN1 DIPK1B C8G CARD9 KLF9 TRAF2 LHX3 NSMF RABL6 LCN12 GLT6D1 LRRC26 ENTR1 TJP2 COL5A1 PNPLA7 KCNT1 ADAMTS13 AK3 DMRT1 ENTPD8 DPH7 TMEM210 PPP1R26 AGPAT2 BRD3 CAMSAP1 MED22 GFI1B KANK1 LCN15 PHPT1 DOCK8 LCN10 NACC2 CCDC183 EDF1 ADAMTSL2 UBAC1 SARDH GBGT1 INSL6 VAV2 WDR5 MAN1B1 FBXW5 TMEM141 NELFB LCN9 SURF6 SSNA1 NOTCH1 PTAR1 TPRN LCN6 INPP5E MAMDC4 SAPCD2 SURF1 PMPCA ENTREP1 RPL7A TOR4A GTF3C5 TUBB4B MAMDC2 SURF4 NPDC1 PIP5K1B DPP7 DNLZ CACNA1B TMEM252 EHMT1 SMC5 PABIR1 MYMK FAM163B EXD3 CDC37L1 SNAPC4 GRIN1 REXO4 EGFL7 CACFD1 ANAPC2 TRPM3 TMEM203 SLC2A6 RALGDS NRARP MRPS2 ABCA2 PLGRKT AK8
Column: 41598_2017_9765_MOESM2_ESM.xls-Sheet1-Unnamed_67
Caption: containing all the data used to prepare this figure is found in Supplementary Table **2**  Supplementary Table 2

Genes (123): SMARCA2 VAV2 MAN1B1 EGFL7 ZNG1A GBGT1 LCNL1 DMRT3 CEL SLC1A1 FUT7 UBAC1 PUM3 NOTCH1 CLIC3 CDC37L1 RCL1 GRIN1 WDR5 KCNV2 RALGDS MRPL41 ZMYND19 PTAR1 FXN ABCA2 SARDH PHPT1 DMRT1 SURF2 CARD9 LCN15 REXO4 OLFM1 PPP1R26 COL5A1 INPP5E NELFB TMEM203 EHMT1 RXRA ENTPD8 GFI1B SLC2A6 TMEM252 KCNT1 AK3 PMPCA MAMDC4 KANK1 CIMIP2A ANAPC2 RFX3 TJP2 TRAF2 DPP7 ADAMTSL2 SSNA1 BRD3 INSL6 TSC1 NSMF SEC16A SURF1 RNF224 UAP1L1 PLPP6 MYMK LRRC26 LHX3 RPL7A FAM163B DPH7 LCN9 TOR4A SURF4 SNAPC4 NPDC1 MRPS2 PGM5 AGPAT2 APBA1 PNPLA7 RABL6 SURF6 LCN12 NDOR1 TPRN DMRT2 EXD3 GLIS3 RNF208 DIPK1B C8G CACNA1B PIP5K1B GLT6D1 AK8 JAK2 NACC2 VLDLR GTF3C5 QSOX2 PTGDS ENTPD2 FBXW5 SAPCD2 SOHLH1 ADAMTS13 ENTR1 CAMSAP1 DBH TMEM210 DOCK8 TMEM141 SLC34A3 ENTREP1 ARRDC1 GPSM1 CACFD1 LCN1 SPATA6L CCDC183
Column: 41598_2017_9765_MOESM2_ESM.xls-Sheet1-Unnamed_68
Caption: containing all the data used to prepare this figure is found in Supplementary Table **2**  Supplementary Table 2

Genes (109): KCNT1 MYMK ENTREP1 LCNL1 PPP1R26 EDF1 SAPCD2 RASEF APBA1 NPDC1 SURF2 ABCA2 RABL6 FBXW5 CACFD1 EGFL7 BRD3 COL5A1 NOTCH1 SSNA1 LCN10 RALGDS SOHLH1 DBH PTGDS QSOX2 LCN6 ADAMTS13 INPP5E NRARP LRRC26 SURF6 AGPAT2 PNPLA7 GFI1B TPRN FCN2 CIMIP2A SURF1 ENTR1 RNF208 LCN1 NELFB CEL CACNA1B DIPK1B TOR4A EXD3 EHMT1 SURF4 PIP5K1B SARDH TSC1 NACC2 FUT7 FAM163B GRIN1 SLC2A6 MAMDC2 DNLZ TRAF2 CLIC3 SMC5 GLT6D1 GTF3C5 RXRA MRPL41 CCDC183 DPP7 TMEM141 NDOR1 TRPM3 CARD9 TUBB4B NSMF SNAPC4 AK8 MED22 TJP2 LHX3 TMEM203 C8G RNF224 KLF9 GPSM1 MAMDC4 OLFM1 PTAR1 GBGT1 REXO4 WDR5 ENTPD8 ENTPD2 PHPT1 ANAPC2 TMEM210 MAN1B1 ARRDC1 RPL7A SLC34A3 CAMSAP1 UBAC1 ADAMTSL2 SEC16A LCN15 PMPCA VAV2 DPH7 UAP1L1
Column: 41598_2017_9765_MOESM2_ESM.xls-Sheet1-Unnamed_69
Caption: containing all the data used to prepare this figure is found in Supplementary Table **2**  Supplementary Table 2

Genes (157): SNAPC4 TMEM203 ZNF510 DNLZ PMPCA UNC13B PABIR1 CIMIP2A LRRC26 DPH7 SURF6 ABHD17B SEC16A ALDH1B1 EXOSC3 CACFD1 RUSC2 PLPP6 NRARP ADAMTSL2 FBXW5 FXN PTGDS SOHLH1 QSOX2 CCDC183 DNAJB5 BRD3 NSMF XPA APBA1 CDC14B GRIN1 MAMDC2 STOML2 SLC1A1 CCDC180 ARRDC1 EGFL7 SAPCD2 OLFM1 CDC37L1 TDRD7 SMC5 TSC1 ENTREP1 MRPS2 TRPM3 MAN1B1 TRAF2 C8G DBH RNF208 UAP1L1 AK3 FUT7 REXO4 ENTR1 AK8 LCN10 PRXL2C EHMT1 LCN12 CCL21 TPRN CEL NDOR1 TRMT10B SURF1 RCL1 KCNT1 VAV2 ZMYND19 FANCG TSTD2 ENTPD2 DCAF10 TUBB4B EDF1 PIGO IL11RA NCBP1 CAMSAP1 SHB PPP1R26 NELFB LCN8 RNF224 SLC34A3 WDR5 CEMIP2 RALGDS TMEM210 ATOSB ZNF782 GPSM1 ANAPC2 SURF4 MAMDC4 JAK2 UBAC1 RXRA NOTCH1 PGM5 FAM163B CARD9 CCL19 TMEM141 HABP4 INPP5E GBGT1 DPP7 SSNA1 TMEM252 SLC2A6 ABCA2 LCNL1 GLIS3 SURF2 SARDH CLIC3 PIP5K1B RABL6 DIPK1B GTF3C5 SPATA6L SPATA31F1 PHPT1 ABO VCP CCL27 TJP2 GFI1B ENTPD8 RFX3 PNPLA7 TMOD1 RPL7A LCN15 ADAMTS13 NPDC1 AGPAT2 MYMK COL5A1 IGFBPL1 MRPL41 INSL6 PTAR1 MED22 TOR4A NACC2 LHX3 LCN6 CACNA1B ZNF367 KLF9 EXD3
Column: 41598_2017_9765_MOESM2_ESM.xls-Sheet1-Unnamed_70
Caption: containing all the data used to prepare this figure is found in Supplementary Table **2**  Supplementary Table 2

Genes (105): MYMK CACFD1 GRIN1 GBGT1 ANAPC2 COL5A1 FCN1 C8G DIPK1B CIMIP2A EXD3 EGFL7 ADAMTS13 AK8 BRD3 GFI1B RNF208 CEL TMEM141 ENTPD8 SAPCD2 CAMSAP1 TRPM3 ZMYND19 FAM163B UBAC1 CCDC183 CARD9 SURF1 DNLZ SARDH NOTCH1 PPP1R26 ZNG1B FBXW5 NACC2 TMEM252 RALGDS EDF1 KCNT1 MRPS2 DPP7 FXN LCN15 MAMDC2 TRAF2 PNPLA7 TUBB4B WDR5 VAV2 NRARP UAP1L1 DBH PIP5K1B QSOX2 MRPL41 ARRDC1 NSMF LRRC26 CACNA1B ABCA2 EHMT1 PHPT1 MAMDC4 MAN1B1 KLF9 RNF224 GTF3C5 NELFB LHX3 TOR4A PABIR1 TMEM210 SMC5 DPH7 SEC16A SURF4 MED22 SSNA1 PTGDS PTAR1 ADAMTSL2 SLC2A6 ENTPD2 AGPAT2 RPL7A CLIC3 GPSM1 SURF6 TMEM203 SNAPC4 APBA1 RABL6 SURF2 SLC34A3 ENTREP1 OLFM1 PMPCA TJP2 NDOR1 INPP5E PGM5 TSC1 ENTR1 REXO4
Column: 41598_2017_9765_MOESM2_ESM.xls-Sheet1-Unnamed_71
Caption: containing all the data used to prepare this figure is found in Supplementary Table **2**  Supplementary Table 2

Genes (129): TOR4A DIDO1 TMEM141 HELZ2 DNAJC5 MAN1B1 LRRC26 PRPF6 LCN12 DBH SNAPC4 KCNQ2 NKAIN4 TPRN PNPLA7 FBXW5 COL9A3 SLC2A6 MYT1 BRD3 UBAC1 GMEB2 DPH7 MED22 MYMK LCN10 NACC2 SEC16A GBGT1 UCKL1 TUBB4B LCN2 ABHD16B SLC2A4RG NRARP ABCA2 NSMF CHRNA4 LHX3 AK8 PCMTD2 YTHDF1 RALGDS C8G EEF1A2 STKLD1 CARD9 CACFD1 ZMYND19 AGPAT2 OPRL1 LCNL1 STPG3 NPBWR2 QSOX2 TMEM203 RABL6 SARDH OLFM1 MRPL41 PIERCE1 ARFRP1 TCEA2 ARRDC1 EGFL7 SURF1 CAMSAP1 NDOR1 SAPCD2 MAMDC4 SLC34A3 SLC17A9 ANAPC2 CEL INPP5E DNLZ EDF1 PPP1R26 GTF3C5 SOX18 PTGDS AJM1 ENTPD8 PMPCA SPACA9 SSNA1 GRIN1 RGS19 ZBTB46 LCN9 LCN15 CIMIP2A SURF2 RPL7A TSC1 SOHLH1 ZNF512B COL20A1 SURF6 EHMT1 GID8 PTK6 KCNT1 TRAF2 FUT7 NOXA1 MRPS2 CCDC180 TCFL5 ENTPD2 NELFB CLIC3 DIPK1B NOTCH1 BIRC7 GFI1B SAMD10 SRMS ARFGAP1 STMN3 CACNA1B ADAMTS13 REXO4 DPP7 COL5A1 PAXX BHLHE23 RXRA PHPT1
Column: 41598_2017_9765_MOESM2_ESM.xls-Sheet1-Unnamed_73
Caption: containing all the data used to prepare this figure is found in Supplementary Table **2**  Supplementary Table 2

Genes (114): PPP1R26 ZNF512B TCEA2 MAMDC4 GTF3C5 UBAC1 SAMD10 RPL7A LRRC26 CACNA1B WDR5 BRD3 MYT1 SARDH SURF4 ANAPC2 OPRL1 MYMK DNAJC5 NOTCH1 NACC2 SRMS RGS19 PMPCA ENTPD2 CCDC183 CLIC3 SLC2A6 GMEB2 ZMYND19 ENTR1 DPH7 AK8 MAN1B1 NOXA1 C8G MRPL41 SEC16A ABCA2 UCKL1 ABHD16B NSMF VAV2 ADAMTS13 KCNT1 NDOR1 NPBWR2 TPRN PTK6 FBXW5 RABL6 CIMIP2A GPSM1 GFI1B TRAF2 EXD3 EDF1 UAP1L1 STMN3 DNLZ SURF2 SURF6 LHX3 LCN15 SLC2A4RG SNAPC4 ARRDC1 TOR4A ARFRP1 RXRA TMEM203 REXO4 TNFRSF6B RTEL1 RALGDS TMEM210 TPD52L2 SLC34A3 TUBB4B GRIN1 GBGT1 LCNL1 ADAMTSL2 QSOX2 PTGDS DBH MRPS2 PCMTD2 SURF1 ZGPAT RNF208 OLFM1 NRARP NPDC1 RNF224 CARD9 PRPF6 INPP5E PNPLA7 PPDPF SSNA1 NELFB DPP7 ENTPD8 PHPT1 COL5A1 CACFD1 TSC1 MED22 CEL ZBTB46 EEF1A2 EHMT1 FAM163B
Column: 41598_2017_9765_MOESM2_ESM.xls-Sheet1-Unnamed_74
Caption: containing all the data used to prepare this figure is found in Supplementary Table **2**  Supplementary Table 2

Genes (129): PNPLA7 POLE3 NIBAN2 RALGDS CAMSAP1 BSPRY RGS3 TOR2A NOXA1 ADAMTS13 PTRH1 ZMYND19 COQ4 EEIG1 GTF3C5 ENTR1 TSC1 CACNA1B DPP7 SLC25A25 TPRN TRAF1 PAPPA NAIF1 WDR5 REXO4 TNFSF8 RABL6 TRAF2 LRSAM1 MRPL41 EXD3 TNC INPP5E C8G ALAD CEL SNAPC4 TNFSF15 EDF1 MAMDC4 AGPAT2 RXRA SURF6 SURF2 GPSM1 TRIM32 MED22 ADAMTSL2 LHX3 SARDH MEGF9 EHMT1 ST6GALNAC4 TRUB2 NACC2 NOTCH1 SURF1 PHF19 PSMD5 AK8 ARRDC1 CACFD1 DPH7 SLC31A1 MAN1B1 GRIN1 WDR31 RNF224 PMPCA RPL7A BRINP1 PPP1R26 NELFB SH2D3C SEC16A ATP6V1G1 AKNA EGFL7 FPGS UAP1L1 DPM2 DBH DIPK1B SLC2A6 NPDC1 NDOR1 KCNT1 ENTPD2 SLC27A4 FBXW5 UBAC1 LRRC26 CLIC3 RNF208 ASTN2 CARD9 GFI1B CERCAM ENG COL5A1 TUBB4B ABCA2 ZNF618 WHRN PRPF4 ST6GALNAC6 MRPS2 FKBP15 FAM163B CDK9 BRD3 OLFM1 NSMF VAV2 ANAPC2 CDK5RAP2 AK1 URM1 ENTPD8 SAPCD2 SURF4 TMEM203 MYMK HDHD3 STXBP1 CIMIP2A GBGT1 TLR4
Column: 41598_2017_9765_MOESM2_ESM.xls-Sheet1-Unnamed_76
Caption: containing all the data used to prepare this figure is found in Supplementary Table **2**  Supplementary Table 2

Genes (122): TLR4 EEIG1 POLE3 TRAF1 NSMF FKBP15 ENTR1 TMEM203 RALGDS ADAMTSL2 GTF3C5 AGPAT2 MAN1B1 REXO4 SLC25A25 SEC16A CDK9 ASTN2 MEGF9 WDR31 CDK5RAP2 MAMDC4 SARDH GFI1B UBAC1 CACNA1B NELFB GRIN1 LHX3 GPSM1 ZMYND19 UAP1L1 DNLZ DBH CIMIP2A ADAMTS13 SURF2 ENTPD8 CLIC3 STXBP1 PHPT1 PSMD5 LRSAM1 GBGT1 EGFL7 VAV2 NDOR1 FPGS ENG MYMK MRPL41 ENTPD2 DPM2 MRPS2 ARRDC1 BRINP1 RNF224 BSPRY HDHD3 NRARP KCNT1 EXD3 ATP6V1G1 SLC31A1 WHRN PPP1R26 SNAPC4 ABCA2 PNPLA7 PMPCA EDF1 ZNF618 TSC1 NAIF1 DIPK1B NACC2 ALAD FAM163B LRRC26 NPDC1 TRAF2 WDR5 RGS3 AK1 SURF1 TRIM32 NIBAN2 OLFM1 PRPF4 TNFSF8 CAMSAP1 RPL12 RPL7A TNFSF15 RXRA SLC2A6 ST6GALNAC4 INPP5E SAPCD2 TUBB4B BRD3 MED22 DPH7 CARD9 NOTCH1 SURF4 DPP7 CEL FBXW5 COL5A1 PAPPA NOXA1 TNC EHMT1 RNF208 RABL6 C8G ST6GALNAC6 CACFD1 PHF19 SURF6 AK8
Column: 41598_2017_9765_MOESM2_ESM.xls-Sheet1-Unnamed_77
Caption: containing all the data used to prepare this figure is found in Supplementary Table **2**  Supplementary Table 2

Paper: PMC5571153 (part 2 of 3)
